Gene lists read by software from the paper's tables and supplementary files (Rummagene). Names were converted to human gene symbols, whatever the organism studied; row order is not kept.

Genes (8): AOPEP, DENND1A, ERBB3, ERBB4, FSHB, THADA, YAP1, ZBTB16
Column: ijem-23-2-159124.nxml-Table_2-Gene

Paper: PMC12523684
